Paper: PMC3997493
Source: Rummagene, which extracts columns of genes from supplementary tables. Genes are given as human symbols even where the study used another organism, and not in the table's order.

Column: pone.0096071.s001.xlsx-Feuil1-Cats
Caption: All study data were recorded in a computer spreadsheet (see **Spreadsheet S1**)  Computer spreadsheet summarising all of the data used in the study. Separate columns are include of cats identification number (cats), overweight status (group), year, month, food intake (in g), body weight (in kg), sex, sexual status (I = intact; N = neutered), average monthly temperature (°C), daylight length (in s), and the composite of temperature and daylight length (T°×Daylight).(XLSX)  Click here for additional data file
Genes (20): C4A, CD82, C12orf57, POLR3F, BBS9, MIEN1, TBL1XR1, POLR3H, SUPT20H, C3, C9, C2, POLR3G, CKLF, C5, C6, NUCLEOLIN, C7, POLR3E, PLAC8
